Paper: PMC6302147
Gene lists read by software from the paper's tables and supplementary files (Rummagene). Names were converted to human gene symbols, whatever the organism studied; row order is not kept.

Column: mmc3.xlsx-2_podocyte-FAP-Gene_names
Caption: that ARP3 is enriched in the adhesion complex of podocytes (Figures 1G–1J and S2; **Table S2**)  Table S2. Podocyte Focal Adhesion Proteome, Related to Figure 1Analysis of podocyte enriched focal adhesions (isolated FA complexes) derived from immortalized human podocytes measured by mass spectrometry. Index of each tab is included
Genes (2131): MICAL2, ABCA1, CRYBG3, COPA, ILK, VAC14, DNAJA2, PGM1, UBE2M, S100A6, COPS7B, IGF2BP1, LMNA, MOB4, SKIC2, EXOC3, CACYBP, HOOK3, PPIC, IQGAP3, FHL3, AP2B1, PSMA6, ARL1, HSPH1, IDH1, MX1, IGF2R, PIP4K2A, RPL28, COPG2, SEC61B, PPP4C, TWF2, ANAPC1, THBS1, MAP1S, EXOSC1, FERMT3, MAPK1IP1L, ATP5PO, ASAP1, ATAD1, MRPS14, PFN2, WDR1, SSH3, CBX3, PIK3R4, SMN1, BRK1, MRPL23, LSM12, APOO, VASP, ADAM10, AKR1A1, FABP3, PRRC2C, PRAG1, NEXN, PFKP, PABPN1, TPR, L3HYPDH, PLEK2, MYO1B, CDC42, PRDX1, SEC22B, SUN2, HPRT1, HGS, GOSR1, DCTN6, BTF3, NDUFS7, PDIA6, ASNS, DERA, GRHPR, LAP3, STUB1, PSMG1, HNRNPD, PSMD4, H2AC21, ATXN2, CCN1, YBX3, HSP90AB1, PSMD3, NCKAP1, PARVB, PXN, TUBB6, PPA1, TCIRG1, SHMT1, YIF1A, SPECC1L, RPL36, PTX3, CAST, RPL23A, PDCD6IP, PNO1, SH3BP4, BLVRB, FNDC3B, PSMD1, CAPG, JPT1, SERPINB1, APRT, CDCP1, ACTN1, FUBP1, COTL1, VPS33A, PNP, PSMG3, HSPA8, MAPK1, RAD50, NRK, PHLDB1, POLR2G, PRKRA, JUP, LRRC17, CCT5, GPX3, HK1, PABPC4, ADD3, SF3B1, RRBP1, PFDN2, DAZAP1, SERPINC1, ALKAL2, EXOC4, TP53BP2, UTRN, RTRAF, MAN1B1, IPO4, YLPM1, PRNP, NF1, NOP58, MCAM, PHLDB2, SNRPA1, PDIA4, TES, DCTN5, CARM1, RDH11, KCTD5, RPL7, SRSF3, SAMHD1, PHB1, DDX17, HNRNPK, MFF, GBF1, PML, NEK7, BIN3, LTBP4, TOM1L2, ERH, LYPLA2, MYO1E, RPS8, COX4I1, PSME3, SERBP1, PDGFC, WASF2, MARCKSL1, CPNE1, PSD3, NAA15, AP3D1, RPL15, PSMB10, DYNC1I2, CHLSN, CD2AP, TTC9C, ODAPH, CPSF2, DCTN1, EMG1, LNPEP, NARS1, NUP214, UBAP2, HNRNPH1, RIGI, PITPNB, PFDN1, LRRC40, PLS3, RALA, CDC37, SQSTM1, ANLN, RPS28, CDC73, EEF1G, VPS35, COMMD4, GAR1, CSTF1, MARCKS, MICALL1, PPP1R12C, NAPA, EMC2, NUP93, HDLBP, RTCB, PSMD13, ANXA4, APPL2, ARAP1, SPR, TXNRD1, STAT3, PSMC2, PGAM5, AHCY, PSMD5, PGAM1, RBM3, RTN4, SF1, AXL, RRAS2, LRBA, VPS29, FAT1, AIF1L, CAPN1, GSTP1, S100A8, DDX20, PDLIM2, TGFB2, RANBP2, RELA, PSMB5, COPS7A, EXOC2, UBTF, ERC1, ACTR3, CCT2, CAPZB, PUM1, CLIC4, ACTR1A, ACTR1B, ARHGDIA, RAP2B, SLC75A1, TCP1, ARHGAP29, KPNA3, ARF6, TRIP6, LGALS3BP, EIF4G1, NF2, PIN1, PALS1, AGPAT1, EHD2, ACTG1, STAT1, NIBAN2, BAG6, CAMSAP2, KCNH4, ANKFY1, FN1, PFAS, GIPC1, DIAPH1, DSTN, MRC2, PTPN11, EMD, KIF2C, MAP4, PEG10, CPSF3, FAM120A, TCAF1, ALDH18A1, FARP1, TRMT112, ATP6V1G1, P3H3, EXOSC2, RCN1, FLNB, COLGALT1, VAV2, G3BP2, METAP1, RPL17, MVP, NME1, RACK1, ADAMTSL4, VAMP5, GSDME, RPS20, TKT, DAD1, TOP1, SEPTIN8, HAUS1, VCP, XRCC6, ELOC, RPL14, HNRNPF, DNAJB11, PHGDH, RBM8A, HMGA1, WDR82, FKBP15, ACAT2, PTPA, SERPINE1, VARS1, QKI, AP3S1, ZDHHC5, LMNB2, NANS, ACO2, NRBP1, GOPC, CCDC50, ERP44, RARS1, MRPS28, NDUFB9, VPS35L, PSMB1, PTP4A2, HSPA1A, HAL, ACADVL, NFKB2, UBA6, LMCD1, SDF2L1, C11orf68, STAT2, MRPL17, GOLGB1, PSMC6, FXR2, NMT1, GMFB, OGDH, EIF3K, COPZ1, ECI2, U2AF1, PDLIM1, DMBT1, SH3BGRL, CCDC124, LAMC1, CPSF7, LANCL1, CDK6, RPL8, IPO11, YTHDF2, HMGB2, LGALS3, YWHAQ, ABR, DDX42, MYH14, HADH, VAPB, RBPMS, THOC6, RPL9, HNRNPU, NDUFS8, NRP2, PSMB2, SLC35E1, PADI2, SYNE1, RPL13A, FTL, EEA1, CD276, MOV10, MAPRE1, TRIM23, KPNA2, ZNF207, PFDN4, PLS1, COPB2, UBXN1, CKAP5, RAP1A, RFLNB, FN3KRP, DDOST, PICALM, PTK7, MAP7D1, EML4, SUPT16H, DUSP3, RAB13, WIPI2, NUP85, COPS5, HINT1, SCFD1, PIP4K2C, NIPSNAP2, NHP2, GNPDA1, PRSS3, FLOT1, RDX, TNS3, MYO1C, GLRX, PRDX3, YARS1, CYBRD1, CRYM, NBAS, ZFR, INA, TJP2, WNK1, CMC1, COMMD7, RPS18, RPIA, HSP90B1, PGM3, HNRNPR, BCL2L1, TOMM34, IMMT, CDH13, AP2A1, EEF1D, POLR2E, SCCPDH, ARHGAP1, PPIB, MSRB3, HSPA6, TPP2, TIPRL, PLP2, CLINT1, PTPRF, EPS15L1, SIPA1, CYRIB, FERMT2, ITGB6, HLA-A, PSMD10, DYSF, UBE2L6, COPB1, FKBP10, PLOD3, ARL6IP5, STXBP2, RPL36AL, SLC25A3, NUP107, INPPL1, NIP7, IGF2BP3, DENR, CNOT9, NOG, PCBD1, NDUFA8, PLOD1, TMEM201, RRAGA, STX12, MIA3, ITGAV, PHPT1, FABP5, NCEH1, MTCH2, RBX1, POLR2H, SUPT5H, CUL5, PRPF31, TRA2A, RNH1, SRP68, RPS21, ATP6V0D1, FBL, RBMS2, AASDHPPT, USP9X, DRG2, PLGRKT, LIMA1, FIS1, CSRP1, TANC1, SF3B2, CYC1, MAN2A1, TRIM25, TMEM258, COPS3, MED14, TMOD3, MTHFD1, PLIN3, CRKL, RPS5, TSN, GLIPR2, COMMD10, SAMM50, RPS15, SF3A1, RRM2B, DIP2B, MAGOH, CTNNB1, RFC5, BCAR1, GAK, PPIL3, RFC4, CSRP2, CBR1, COXFA4, NUDT4, AFDN, RAB1A, NCAPH, PAFAH1B1, CDH2, PRTFDC1, PKP2, TNFAIP8, ZW10, STRAP, GIT2, GEMIN6, CUL1, ANXA11, PPFIBP1, WARS1, USP5, MYL2, OSTF1, TNIK, TRIM16, PCNA, CTTN, AHSA1, ATP5PB, TRA2B, OARD1, GOLGA7, CYCS, MYH7, PRPF8, RBBP7, HM13, PGRMC1, RPS16, SMAP1, NRDC, IDH3A, DDX21, PPP1R12A, MGST3, SCP2, PHLDA3, C19orf25, TBK1, CARMIL1, DHX9, ASL, GMPPB, PXDN, ATP5F1C, KARS1, PROX1, SEPTIN7, RAB5C, TALDO1, HMGA2, NPEPPS, MMP14, NAA38, RPS27, EHD4, GRWD1, CAV2, PRSS23, PRKAR2A, SMARCC2, CALR, AFAP1, TPM4, RPS14, DTYMK, EIF5, HSPB8, COMMD9, RAB14, PNPO, NES, BRCC3, SPTBN1, DDX1, EIF5B, VTA1, MICAL3, SSRP1, GPHN, KCNMA1, LAMC2, NMD3, MATN2, TPT1, RAN, TOP2B, OXSR1, PALLD, APOC3, SDF2, HNRNPM, GAPDH, CASP6, PSMC4, EXOSC5, TMED10, LTBP2, SNX24, SPART, SACS, CASK, BANF1, NIT1, FNTA, NUP43, PTGES3, DTX3L, VPS11, CSNK2A2, ACTN4, GDI1, ZFPL1, ETF1, PPP1R13L, CSTB, PCBP2, UXT, OPA1, FAS, SPAG9, SRP19, KCTD4, ELP1, COL7A1, NUP155, SRA1, P4HA2, PAXX, RBP7, YBX1, ADAR, EIF3H, VPS13C, CSE1L, CDO1, S100A9, RUVBL2, CHMP4B, NPM3, APEX1, ARHGAP10, LONP1, GSTM3, LRPAP1, CAD, CNOT2, PLD1, IKBKB, HNRNPL, IDI1, RAB5A, STX7, TXNDC9, CHMP2B, RAB18, SDCBP, RHOA, DIS3, RAB3GAP2, AAK1, VPS4B, ANGPTL4, RPS13, CAV1, SPCS3, ATP5F1D, PURB, CHMP1A, LRP10, ATP6V0A1, KIF14, CPSF1, AQR, WDR75, VPS16, HNRNPH2, EEF1B2, TPI1, EXOC6B, PRKAR1A, MSH2, RPL22, VCAN, NUP160, AKAP12, NIBAN1, DOCK7, SDC1, VDAC1, NACA, PYCR3, UBA2, ABCE1, AFG2B, DPP9, IRF2BPL, CCT8, COPG1, ATP6V0C, GNAI2, FBN2, VIM, MCM6, PI4KA, CELSR1, PPME1, SUGT1, RAB34, UQCRC1, UBAP2L, PSMD2, TNPO1, JAK1, DCTN4, SNX2, HPS5, CRYZ, DDB1, RPS3A, SNRPE, SLC3A2, TRIOBP, KIF5B, BABAM2, ACTR2, TINAGL1, MYEF2, CAVIN1, TIMM8A, NHSL3, DGKA, CORO1C, YPEL5, ERAP1, MYO19, SNRPB2, LMNB1, ITGB3, GDI2, ARPC2, CC2D1A, ISG15, SEC13, FASN, DDAH2, VAPA, STAT6, RPL29, CD81, ELAVL1, PTPN23, NUP210, CBR3, IARS1, RPL30, LAMTOR1, PDLIM7, PPP1R18, RNF213, XPO1, RECQL, EDC4, BMX, PSMB7, PDLIM5, PSMA3, PPP1CB, MCM3, MON2, MELTF, DTD1, LIMS1, TNPO3, CEP162, PHB2, SLAIN2, LIN7C, MAT2A, BAG3, COPE, LAMA3, EIF3B, TRIP13, ITGB1, ENO2, ATIC, STRN3, TXLNA, HCFC1, ANXA7, EFHD2, MCTS1, RPL18, EIF3A, XRCC5, PDCD5, GOLGA1, UACA, SLIRP, GBE1, TRIM22, NAPG, CD99, PACSIN2, VAMP8, ATP5PD, FTO, DHX15, PPIH, DNAJB1, NNMT, PRPSAP1, PDCD10, FTH1, CPPED1, MCM2, SAP18, WDR18, RPS2, MUC5AC, HP1BP3, GLTP, TIGAR, PDS5B, CDKN2A, PSMD7, MYDGF, RRM2, HSPB1, RPA3, TRAPPC5, GTF3C4, EPG5, TRAPPC4, YWHAE, MYL6, LAS1L, AP1G2, RPL3, KHSRP, CLTA, ARF5, TUBA4A, NDUFS3, PYGL, NCAM1, NUDT21, VPS25, FRYL, RPL4, SMU1, CAND1, EDF1, ALDH1B1, IFI35, PLPBP, GSTO1, TNS1, SRI, GIGYF2, YES1, DDX46, UQCRQ, GLO1, ARFGAP1, CNN1, LRRC7, TUBB4B, GNG12, DAB2, SLC4A7, ATP6V1B2, SND1, NXN, PSMA1, SPTAN1, CLASP1, H1-5, RPS7, UBL5, FSCN1, UNC45A, P4HB, LRRC15, SEC31A, GTF2I, TNFRSF6B, OSBPL3, SOD1, AARS1, CDC5L, AKAP8, PAFAH1B3, DNAJA1, COPS4, EIF4A3, HKDC1, DSP, CIRBP, LYPLAL1, GLS, LXN, NDUFA12, PEA15, LSM1, UBE2I, CAPZA1, SNRNP200, TBC1D5, ILF3, RPL26L1, PSMD6, CNDP2, TRPT1, TMX1, FCHO2, TXNL1, NT5C2, OAS3, CNPY2, CDC42BPA, PRPF19, TFPI2, PACS1, CRISPLD2, SNX3, ARHGEF40, ETHE1, RAVER1, ISOC1, PTBP1, CHMP3, OTUD6B, CSK, PYCR1, RFTN1, SNX8, RPL5, DSC3, APEH, UBA1, CDK5, PCID2, SPC25, TTYH3, TSPAN14, EIF2S2, SPG11, PRKCA, IGFBP5, HSP90AA1, SLC16A1, IL4I1, LRPPRC, FDPS, EXOSC8, SIPA1L3, CD44, GEMIN7, HNRNPUL1, CBX1, EMC1, GPX1, EIF4H, PIP, ETFB, HSPA4L, P4HA1, HTT, MDH2, IMPA1, REXO2, RPL13, COPS8, CCT4, OGA, PAPSS2, HNRNPA3, CUL2, GIT1, ANP32B, DCTD, ELOB, DECR2, ENO1, LACTB2, CYB5B, UBE2L3, SART1, PSMB6, PGD, CAPNS1, IPO7, GCN1, GALE, CWC15, DLG1, ATP6V1A, IAH1, KRT18, NUBP2, FAF1, PPP1CC, ALYREF, TMEM109, SEC16A, CTNNAL1, CRIP2, EIF4E2, PURA, SFPQ, PANX1, BLVRA, EIF2S1, EXOSC3, PON2, ERGIC2, PRKDC, RRAS, EIF5A, LSM3, CCDC88C, ARPC5L, KHDRBS1, TOM1, FHL2, DNPEP, GPC1, LIMCH1, UBE2K, AFAP1L2, BID, SMG9, GSS, KTN1, KIAA1217, PSMA4, PSMB8, ANPEP, RPS29, SYNE2, VPS26A, RBM17, PARP9, CFAP20, MAT2B, DNAJC13, SDHB, RPN1, LMAN1, EIF4A1, CRK, RPL11, ZFYVE16, PSAT1, RPS15A, TRIM28, PAICS, YWHAH, PCBP1, RPS6, SYNCRIP, IGFBP7, DCBLD2, PRKAA1, DDX50, HYOU1, COMMD2, TWF1, CARHSP1, PPP1R21, VPS26C, SFN, CALD1, SRP72, ABLIM3, SF3B4, UGGT1, RPS25, RPS23, QSOX1, SCIN, GTF2F2, IKBIP, CUTA, MRPL4, CHCHD3, SNF8, SUMO1, ATP6V1D, ROCK1, GID8, NSF, RPL7A, DYNLT1, TUFM, UAP1, RPN2, PTMA, HYCC1, TAGLN, TSLIG3B, GPI, SDF4, GBP1, RPS3, CAP2, ARPC5, STMN1, ARCN1, CCN2, RPP30, TANC2, PPFIA1, ETFA, GRB2, GPRC5A, SVIL, LACTB, MKRN2, UBE2H, TRAPPC2L, PMM2, ITGA6, PRDX4, EIF3M, UGP2, CORO1B, ABCB1, OCIAD1, AP1M1, HDAC1, EWSR1, TUBB2A, CNOT12, SEC23IP, DCPH1, WASHC3, TNPO2, PDIA3, F11R, COL4A1, EPRS1, PSMD12, LRRFIP1, TXNDC17, DNAJB6, ARL3, SAR1A, CCAR1, CTPS1, CANX, SAMD4B, ANXA1, SMC4, MT-CO2, NTPCR, GAMT, SEC23B, RPL35A, CDKN1A, TLN1, RAB21, PRDX5, HACD3, CUL3, PFDN6, MCM4, ACLY, CAT, RPL12, PARP4, HSPA4, ASCC3, SDC4, CARD19, SNRPA, RAD23A, MRPL49, CZIB, S100A13, DOP1B, LLGL1, NEDD1, BPNT1, EIF3F, SLC2A1, HLA-B, P3H2, ECI1, DYNC1H1, PGM2, MYH10, TGFBRAP1, UBE2V1, SLFN5, PFN1, LOXL1, PSMA5, DNM2, PGPEP1, ITGB5, XPOT, EIF4B, RIN1, HTR7, PLEK, ZC3HAV1L, RBM12, PDCD6, MYO5A, PSPC1, TIAL1, EPB41L2, IMP3, SEC24C, ICAM1, PLAA, CTNNA2, AMPD2, SYF2, RAP1B, CLTB, ABRAXAS2, GLRX3, UBR1, HAT1, DPYSL3, ARL2, TNFSF13, RPL23, GCLM, DCD, C11orf52, CTNND1, EIF3E, BUB3, FARSB, RPL34, BUD31, AIMP1, RND3, SRSF7, CDK2, PITPNA, PGLS, WNT5B, THG1L, RAMAC, GPS1, POP7, PSMB3, PYCR2, UQCRC2, TFAM, TMED2, PEF1, LYZ, PSMC1, OLA1, TRIM3, TSG101, MAGED2, COMMD6, SNTB2, PSMD9, TRIP10, CD59, TXNDC5, MYOF, MYADM, CTTNBP2NL, DYNC1LI2, AIP, CBX5, DPY30, B2M, PFDN5, SMC1A, AHNAK, UCHL1, IPO5, LYRM4, NCBP2, RPS19BP1, PALM2AKAP2, STK38, RAB8B, TARDBP, RPL10, SLC12A4, VAT1, PSMB4, RPA1, LARS1, PRDX6, ADSL, CHMP2A, NOP10, KIFAP3, KCMF1, SBDS, SRP9, NDUFA10, PITHD1, EXOSC7, RAB5B, HSPA9, ADAMTSL5, MRPS34, TUBB, COL12A1, MRPL9, SKIC8, PABPC1, NPLOC4, DDB2, PLCG1, POLR1C, HUWE1, PRMT5, XTBD1, MAPK14, GART, PRPF4, RPA2, HSPG2, SRPK1, PSMD8, PTGFRN, SNRPF, RPL37A, EDIL3, SH3GL1, AP2A2, CBS, PRPF6, G6PD, SEC24D, CIAO2B, SRPRB, HTRA1, HSDL2, RPS24, NTMT1, BAZ1A, NIFK, IDH2, SRSF9, LGALS1, PYCARD, COBLL1, CAPZA2, SNRPG, PUM3, ATP5F1A, GFPT1, FAU, AP2S1, RAI14, TUBGCP3, CFL2, PRR14, TAGLN3, OSCAR, PPIL1, NUDT5, FEN1, YWHAG, STAU1, APOB, CLDN1, TGFB1I1, DZANK1, ATXN10, CCNY, BCAR3, YWHAZ, MATR3, ARPC1A, EXOC1, GALK1, USP7, PEPD, LSM4, UBA7, RPL18A, EFR3A, PPP6R3, STX5, TBC1D9B, ALDH16A1, PRKCI, STK10, ACTR10, TP53I3, KIF2A, PYGB, PAFAH1B2, TRIO, RANGAP1, C1orf122, EGFR, OSBPL8, CCT7, SEPTIN9, CDC42BPB, EIF2B4, PPP1CA, MIF, CIAO1, HNRNPDL, DCTPP1, ACTL6A, HSPE1, PDS5A, MMS19, AIMP2, DNAJB4, CPSF6, SNX1, PAWR, GOLPH3, GSR, PDZD11, IGF2BP2, TNFSF9, GMPPA, ALDH7A1, MAVS, FLII, EIF3I, MCM5, RTCA, NT5E, LRRC8A, CCDC80, THOC2, PGK1, EIF4E, RPL10A, ERLIN1, RPS12, DCXR, HNRNPA0, SF3A2, DNAJC7, ERP29, BSG, KIDINS220, MRE11, CBFB, CPNE3, MCM7, TOP2A, SNRPD3, WNT5A, THOP1, SEPTIN6, AK2, MYH6, IQGAP1, NDFIP2, LRMDA, FLOT2, ABI1, CDK4, CALU, PLCD1, RHOG, SNX6, TMEM50A, RPL19, API5, GAS6, AGRN, RPS11, PGRMC2, ARHGEF7, UPF1, GNG5, HEBP1, BDH2, TAGLN2, MFGE8, MACF1, DDX3Y, MVB12A, LSM2, GOLIM4, HMBS, TLN2, LAMTOR2, PTPN1, FKBP3, RANBP6, CNP, PARVA, GPX4, ZC3HAV1, TJP1, LRRC59, NAP1L1, NUP98, NDUFV2, EIF3G, THSD4, PSMC3, SYNGR2, NUTF2, C1QTNF3, TYRP1, TFRC, SERPINH1, XRN2, CAPN2, SH3BP1, OCIAD2, NSMCE1, CSDE1, HACL2, COG5, ZNF185, MED22, SNX12, SNAPIN, TFG, GNPNAT1, SH3BGRL3, ITGA5, GNAS, ELMOD2, STOML2, CNN3, S100A11, BCAS2, SEC23A, GPD2, NUP88, EIF3L, NDUFB4, NAA10, SOD2, CMPK1, PIK3C2A, ECHS1, ECHDC1, ATL3, SRC, NONO, RPL38, MAGT1, DLD, PLEKHF2, SNRPD1, ACOT7, DCTN3, KATNAL2, BCL10, LACC1, COMMD3, TNFAIP2, RPLP1, NCBP1, PKN2, PUF60, ZYX, GOSR2, IGFBP2, GPC4, VDAC2, DCTN2, RPS9, GDF15, NOSIP, MYL6B, AK1, NAF1, MALT1, RRM1, ROCK2, CDK1, NHERF1, DNAJC8, KNTC1, ABCF2, ITGA3, LPP, CNN2, LDHB, CHTOP, GGACT, RASA1, ANXA6, EIF4G3, MRPL43, EIF2AK2, ENAH, DDX6, ACACA, DBN1, S100A16, VPS53, SSR4, MRPL46, CFL1, NOP56, CNOT7, ANXA5, TRAPPC1, SGTA, CBL, WDR36, RPL27A, ASCC1, CCT3, RPLP2, TUBGCP2, ZC3H7B, LRWD1, TAF15, RALB, LYPLA1, TMED9, USE1, PTPN14, EXOC8, CYB5R3, AP2M1, TAX1BP3, RFLNA, LUZP1, SEMA3B, GLOD4, NECAP2, FGF2, VPS18, DCK, GRSF1, PLCD3, CCT6A, TXN, SKP1, TBC1D8B, EPB41L3, CCAR2, RUVBL1, PDXK, PLAU, CKAP4, ARPC3, ACAA1, SPTLC2, SF3B3, CASP3, RPL27, MYH9, HSPA12A, DDX5, MTAP, ATP6V1E1, CROCC, SF3A3, NOL6, RBBP4, EHD1, RPL6, FAM50A, PLEKHH1, EPS8L2, GOT2, SET, MTPN, ABCF1, MYLK, KPNA4, RPL32, FXR1, RPL35, PLCB4, FBLIM1, LRP1, PSMA2, NPM1, USO1, DCDC2, SNRPD2, ME1, CLIC1, CAVIN3, VTI1B, GSTK1, HMCN1, RAP1GDS1, PACSIN3, POLR2C, TTI1, PTPN12, NME3, FKBP4, DCAF7, DCUN1D5, ZNRD2, COL18A1, YWHAB, ASCC2, L1CAM, RALY, LPXN, BAIAP2, PSME1, GMPS, RAB2A, EFTUD2, PRMT1, VPS37B, RPL24, PEBP1, COPS6, EIF2AK4, HSPA5, ALDOC, TBCE, SNU13, UTP4, GNA13, SPC24, WDR11, NRP1, APOL2, ESD, CYRIA, CCDC6, TRADD, PPIA, AP1B1, RPL21, ADRM1, USP10, PRKAG1, FUBP3, RAD23B, PSMB9, LRRC47, RAB23, EIF6, LCP1, DNAJA3, SSR3, STT3A, EBI3, RAB10, PARP14, CD109, SERPINB6, G3BP1, VPS28, SMTN, PDAP1, TMPO, RO60, RBM38, VBP1, TGM2, CRTAP, SCOC, DPYSL2, MYO6, STMN2, SPECC1, STT3B, LARP1, SNAP29, PPP2R1A, ADPRHL1, SEC24B, CELF1, SEPTIN11, RAB8A, RPL31, RAPH1, USP14, PLEC, CNOT10, PSPH, SLTM, CAP1, GGCT, PELP1, EXOSC4, NID1, XPO7, AHNAK2, FLNC, GABARAP, PDHB, ARHGEF2, PTK2, S100A10, SEMA7A, TSLIG3A, EZR, COL4A2, NDUFB10, COL1A1, HSD17B10, QPRT, BNIP1, ADM2, DBNL, CEMIP2, GOLGA2, NAE1, C12orf57, FRMD6, CARS2, TNC, GNPDA2, DST, DMD, MOCS2, NUP35, DUSP23, IPO9, RANBP1, LAMB3, CAPRIN1, PARP1, SNAP23, THY1, SSBP1, TGFBI, ARMC1, PWP2, ERBIN, FBN1, PLXNB2, NUP188, DIAPH3, SORBS3, GNAI3, AKR1B1, MAP1B, CLTC, MTX2, COMMD8, RFC2, FLNA, RBM14, PRKCSH, UFD1, HAGH, SPCS2, PSMA7, DNM1L, RAC2, PARD3, ILF2, ARPC1B, STOM, RIC8A, FAHD1, APPL1, RNF14, GSN, MTR, NDUFA7, CNOT1, DHCR24, ESYT1, RPS27L, EIF2B1, GATD1, TMED4, BZW1, EIF3D, GNAQ, DLST, NT5C, HDHD2, RAB6A, PSMG2, SAE1, LMAN2, CARS1, SRGAP1, SEMA3C, CAB39, PARK7, TUBB3, EIF4G2, HNRNPH3, WBP2, MSN, GREM1, RELCH, KLC1, SEC24A, NUMA1, GULP1, IST1, C1orf198, TOR1AIP1, PSMD11, REEP5, SCRIB, ARHGAP35, FBXO44, NUFIP2, HNRNPAB, ACP1, LIMD2, MICAL1, P3H1, EPHA2, NUP54, MPO, NAGK, TOLLIP, BAX, ECH1, EXOC5, AP1G1, SMC2, STIP1, ALCAM, SERF2, SRSF1, PTRHD1, COMMD5, UBR4, CMBL, ABHD14B, MOGS, FAF2, IFT25, EXOSC9, TMEM11, THOC3, RPL36A, STX8, SNRNP70, MRI1, ABLIM1, LBR, HNRNPA2B1, EXOSC6, SMCHD1, GALNT2, RAB7A, NUP62, ACTBL2, MDH1, EPN1, PSME2, BAIAP2L1, GOLGA3, H4C1, KPNB1, U2AF2, GOT1, NUP133, LASP1, PA2G4, RSU1, MLF2, TARS1, HSD17B4, CTNNA1, KANK2, PRG4, CSNK2B, ALDOA, LRRC57, ANXA3, S100A7, ATP6V1H, PSMA8, PCMT1, PSMD14, GANAB, SRP14, SOAT1, SRRT, ATXN2L, BCAP31, SF3B6, DFFA, NIT2, CCS, IGFBP3, DRG1, LDHA, CYGB, VDAC3, SPTBN2, FARSA, LAMA5, TMSB10, OPTN, UGDH, TRAPPC6B, UBE2Z, LMO7, LAMB1, RPS19, OTUB1, RAB35, PSMC5, NUDC, NEK9, PRDX2, CORO2B, PSMF1, PMPCA, CLIP1, FADD, NOTCH2, PRKACG, EPS8, HSPD1, INF2, IMPDH2, HNRNPC, BAG2, EIF4A2, TPD52L2, SUPT4H1, VCL, CRYAB, PLCB3, POLDIP3, ARF4, POLR2B, AP1S2, DDX3X, DYNC1LI1, MYL9, MPRIP, TRAPPC3, DSG2, EEF2, NUCLEOLIN, ATP5F1B, AP1S1, PLOD2, ADD1, RPRD1B, EPPK1, HAPLN1, TK1, ABRACL, NSUN2, UROD, SKIC3, SMC3

Column: mmc3.xlsx-3_consensus_FA_Arp_NMII-Unnamed_1
Genes (79): ACTR2, HP1BP3, ILK, ITGA5, ARPC3, LASP1, TGM2, DDX27, RHOA, PPIB, CDC42BPB, ITGB3, RPL23A, ACTN4, GIT2, ROCK2, FBLIM1, ACTN1, TGFB1I1, PALLD, POLDIP3, DIMT1, ARHGEF7, LIMD1, IQGAP1, CSK, PTK2, ITGB1, VASP, FERMT2, ARPC1B, PLS3, LPP, ZYX, MPRIP, ALYREF, PDLIM1, PPP1CB, FLNC, SORBS3, ITGAV, MYL9, TRIP6, ARPC5, ANXA1, MYLK, CDC42, RSU1, ARPC2, ACTR3, CNN2, ROCK1, CALD1, SIPA1, FAU, TES, ARPC4, CDC42BPA, PARVA, SORBS1, FHL3, H1-10, P4HB, FEN1, PDLIM7, VCL, FHL2, PXN, BRIX1, MRTO4, SYNCRIP, DNAJB1, MYH9, PPP1R12A, TLN1, DDX18, LIMS1, TNS3, PDLIM5
